Paper: PMC10329496
Source: Rummagene, which extracts columns of genes from supplementary tables. Genes are given as human symbols even where the study used another organism, and not in the table's order.

Column: btad417_supplementary_data.docx-1-31_selected_features_by_iSCC_from_the_TCGA_breast_cancer_multi-omics_dataset
Caption: 2022. Here, noisy clusters refer to those driven by nondisease-related biomarkers, as illustrated in **Supplementary Fig. S1**  Click here for additional data file
Genes (15): AGR2, AREG, CP, DKK1, ELF5, ESR1, FOXA1, MIA, MMP13, NAT1, PGR, S100A7, S100A8, S100P, SFRP1

Column: btad417_supplementary_data.docx-1-18_selected_features_by_iSCC_from_the_human_lung_cancer_mRNA_dataset; btad417_supplementary_data.docx-2-Gene_id
Caption: 2022. Here, noisy clusters refer to those driven by nondisease-related biomarkers, as illustrated in **Supplementary Fig. S1**  Click here for additional data file
Genes (17): ALDH1A1, ASCL1, CAV1, CD74, CGA, CHGA, FN1, GRP, IL6, MUC1, NKX2-1, PAM, PCK1, SCG2, SFTPC, SPP1, TTR
